Source: Rummagene, which extracts columns of genes from supplementary tables. Genes are given as human symbols even where the study used another organism, and not in the table's order.

Genes (50): ADH1A, ADH1B, ADH1C, ADH4, ADH5, ADH6, ALDH1A1, ALDH1B1, ALDH2, AOX1, CES1, CES2, CYP1A2, CYP27A1, CYP2A6, CYP2B6, CYP2C18, CYP2C19, CYP2C8, CYP2C9, CYP2D6, CYP2E1, CYP2J2, CYP3A4, CYP3A5, CYP4F11, CYP4F2, CYP4F3, CYP51A1, FMO3, FMO5, GSTA1, GSTA2, GSTP1, GSTZ1, SULT1A1, SULT1A2, SULT1B1, SULT1C4, SULT2A1, UGT1A1, UGT1A4, UGT1A6, UGT1A7, UGT1A9, UGT2B10, UGT2B15, UGT2B17, UGT2B4, UGT2B7
Column: CPT-113-275.nxml--Enzyme; CPT-113-275-s003.xlsx-Table_2-Supplemental_Data_2_Original_published_study_values_and_fold-change_calculations_of_all_parameters_included_in_Tables_1-4
Caption: A literature review focused on clinical studies in NAFLD published up until November **2**  NAFLD‐mediated alterations in human hepatic metabolic enzyme protein levelsNAFLCytochrome P450 enzymesCYP1A2Jamwal (2018) 39El‐Khateeb et al. (2021a) 48CYP2A6El‐Khateeb et al. (2021b) 42CYP2B6CYP2C8Kakehashi et al. (2017) 97CYP2C9CYP2C18CYP2C19CYP2D6CYP2E1Fisher et al. (2009) 96 , aCYP2J2CYP3A4Jamwal et al. (2018) 30CYP3A5CYP4F2CYP4F3CYP4F11CYP27A1CYP51A1Non‐cytochrome P450 metabolizing enzymesADH1AADH1BADH1CADH4ADH5ADH6ALDH1A1ALDH1B1ALDH2AOX1CES1CES2FMO3FMO5GSTA1GSTA2GSTP1GSTZ1SULT1A1SULT1A2SULT1B1SULT1C4SULT2A1UGT1A1UGT1A4UGT1A6UGT1A7UGT1A9UGT2B4UGT2B7UGT2B10UGT2B15UGT2B17

Paper: PMC10083989
